Paper: PMC9025963
Gene lists read by software from the paper's tables and supplementary files (Rummagene). Names were converted to human gene symbols, whatever the organism studied; row order is not kept.

Column: jcdd-09-00104.nxml--Nearby_Genes_100_kbp
Genes (6): CRADD, FAM114A2, MSX1, ODF2, PIWIL3, TRPC6
